Source: Rummagene, which extracts columns of genes from supplementary tables. Genes are given as human symbols even where the study used another organism, and not in the table's order.

Genes (30): ARSB, BATF, CAMTA1, DACH1, DHX35, FHIT, FOXA2, GALNT18, GPD1L, HTR1B, IMMP2L, INSR, MBIP, MSRB3, PCNX2, PDZRN3, PLAU, RARRES1, SEPTIN11, SMAD3, SNAPC4, SNX19, SPATA13, SPTSSA, STN1, SYK, TASOR, TERT, TIPRL, VAV3
Column: 13053_2022_Article_215.nxml--Genes
Caption: features may be associated with approximately 5% of familial non-medullary thyroid cancer cases (Table **8**)  Hereditary syndromes associated with thyroid cancers of follicular cell originAPCPTEN, SDHB-D, PIK3CA, AKT1,KLLN,SEC23BWRNPRKAR1DICER1SLC26A4, FOXI1, KCNJ10ATMPTENSTK11TP53

Genes (16): ANXA3, ATM, BROX, CHEK2, FKBP10, MAP2K5, NOP53, NTN4, P2RX5, PLCB1, PLEKHG5, POT1, SAPCD1, SERPINA1, SRRM2, TIMM44
Column: 13053_2022_Article_215.nxml--Gene

Genes (7): APC, ATM, DICER1, PTEN, STK11, TP53, WRN
Column: 13053_2022_Article_215.nxml--Responsible_gene

Paper: PMC8900298
